Paper: PMC5391837
Source: Rummagene, which extracts columns of genes from supplementary tables. Genes are given as human symbols even where the study used another organism, and not in the table's order.

Column: NIHMS848700-supplement-Table_8.xlsx-Sheet1-Unnamed_10
Genes (31): IFNLR1, TNFSF14, STMN3, SNAI1, IFNGR2, CCR3, DNMT3B, RAD51B, CDC37, SIK2, PLEK, IFI30, ACTN1, IL15RA, SYNGR1, POGLUT1, GNA12, NFKB1, LIME1, IRF4, HHEX, ZFP36L1, TAGAP, IRF5, ELMO1, B3GNT2, ETV7, PRKCB, CD40, PPP5C, STAMBPL1

Column: NIHMS848700-supplement-Table_7.xlsx-Sheet1-Unnamed_11
Genes (40): INPP5E, GSDMA, SULT1A2, ULK3, PHETA1, FADS2, POLR2E, SH2B3, ERAP2, TAS1R3, GIGYF1, INPP5B, NPEPPS, RNASET2, FAM76B, AGBL2, UBA7, IRF5, SKAP2, CARD9, POLI, GNG8, PRKD2, LIME1, UBE2L3, PARK7, MMEL1, NSG2, PHF19, IL18RAP, RPS6KB1, ORMDL3, ZFP90, LTBR, LSP1, IQCB1, PUS10, MORF4L1, RPS26, FAM167A

Column: NIHMS848700-supplement-Table_7.xlsx-Sheet1-Unnamed_12
Genes (30): TMBIM1, TTC34, PRXL2B, SUOX, ARHGAP45, POU2AF3, TNNI2, CDH3, HOXA1, ZGPAT, LNPEP, CSK, IRGM, FKRP, BLK, PTGIR, TFR2, PTPMT1, STX4, SGF29, GSDMB, CCDC88B, INPP5E, APEH, TRAF1, FADS1, SLC15A2, IL18R1, CCDC116, CPEB4

Column: NIHMS848700-supplement-Table_7.xlsx-Sheet1-Unnamed_13
Genes (19): BSN, TTC34, PPP1R14B, STARD3, ERAP1, TNFRSF14, ZNF646, GSDMA, EIF3CL, CALM3, ZNF300, MYRF, EFCAB13, GPBAR1, PRR33, FBXO40, HOXA2, MTCH2, PRXL2B

Column: NIHMS848700-supplement-Table_7.xlsx-Sheet1-Unnamed_15; NIHMS848700-supplement-Table_2.xlsx-Sheet1-Unnamed_13
Genes (6): GPX3, MRPL23, TNFRSF14, IL33R, EAF2, ZPBP2

Column: NIHMS848700-supplement-Table_6.xlsx-Sheet1-Unnamed_8
Genes (12): ETV7, AP1M2, PUS10, GNG8, PRKD2, SYNGR1, LIME1, STMN3, NFKB1, MANBA, ERAP1, ERAP2

Column: NIHMS848700-supplement-Table_6.xlsx-Sheet1-Unnamed_9
Genes (5): CCDC88B, LNPEP, ZGPAT, PTGIR, FKRP

Column: NIHMS848700-supplement-Table_2.xlsx-Sheet1-Unnamed_9
Genes (103): PLEKHG5, POLI, SULT1A2, EXOC2, CD37, IFNGR2, CCDC122, AP1M2, FAM167A, ULK3, EDN3, FLNB, AGBL2, IL2RA, PLEK, KSR1, LIME1, PUS10, GNG8, IQCB1, AHI1, IRF5, MMEL1, MACIR, ERAP2, TAGAP, IFI30, INPP5E, GPR25, CCR3, SH2B3, AFF3, ETV7, PPM1F, LTBR, POGLUT1, PHETA1, SIK2, ANKRD55, RABEP1, ABCB9, ZFP36L1, IRF4, NFKB1, ZFP90, UBA7, IFNLR1, INPP5B, RPS26, LSP1, RTKN2, STMN3, SNAI1, PPP5C, UBE2L3, CARD9, ERAP1, IL15RA, TAS1R3, GIGYF1, DNMT3B, PHF19, DOK6, FADS2, MORF4L1, STAMBPL1, CD40, UBASH3A, B3GNT2, CDC37, PRKCB, RAD51B, PHTF1, PRKD2, PARK7, NSG2, TNFSF14, HHEX, FAM76B, TNFSF8, PDHB, NPEPPS, ACTN1, IL18RAP, MANBA, RNASET2, ORMDL3, SKAP2, GNA12, HOXA9, GSDMA, RPS6KB1, SYNGR1, NDFIP1, RNF146, ZC2HC1A, SAXO6, GPR35, CD28, POLR2E, CD6, FCGR2B, ELMO1

Column: NIHMS848700-supplement-Table_2.xlsx-Sheet1-Unnamed_10
Genes (43): FADS1, GSDMB, IL18R1, TRAF1, ARHGAP45, INPP5E, CDH3, PTGIR, CCDC88B, SLC15A2, GAPDH, BLK, ZGPAT, INAVA, POU2AF3, ZNF831, STX4, IRGM, CCDC116, SUOX, CDK2AP1, TNFRSF25, NUP88, PRXL2B, LNPEP, TMBIM1, SGF29, TFR2, PTPMT1, RASIP1, FKRP, CLN3, TRPM4, CSK, HOXA1, IL6ST, APEH, CPEB4, CD226, SGSH, TNNI2, TTC34, HHEX

Column: NIHMS848700-supplement-Table_2.xlsx-Sheet1-Unnamed_11
Genes (22): TTC34, MYRF, ERAP1, PRR33, EFCAB13, GPBAR1, PPP1R14B, CD226, GSDMA, KIF11, CALM3, MTCH2, FBXO40, TNFRSF14, ZNF300, EIF3CL, ZNF646, PRXL2B, BSN, STARD3, HOXA2, IL27

Column: NIHMS848700-supplement-Table_9.xlsx-Sheet2-Unnamed_4
Genes (21): FAM177B, CLCF1, FCRL5, PLPP5, FOLR3, LOC124903372, SLC26A5, TERB2, RNF169, EBF1, CD72, P2RX5, SKIL, PTPN20, PTPRK, ARFIP2, DDR2, ERC2, FCRL2, PNOC, ZNF366

Column: NIHMS848700-supplement-Table_9.xlsx-Sheet2-Unnamed_11
Genes (20): PTPN20, CLCF1, FAM177B, ARFIP2, SLC26A5, DDR2, PNOC, FCRL5, PTPRK, CD72, ERC2, FOLR3, ZNF366, RNF169, P2RX5, SKIL, TERB2, FCRL2, PLPP5, EBF1

Column: NIHMS848700-supplement-Table_5.xlsx-Sheet1-Unnamed_7
Genes (172): STMN3, CDC37, HOXA1, NPEPPS, IL27, TTC34, ELMO1, UBE2L3, CDH3, SMIM3, INPP5B, PRKD2, KSR1, CCDC122, IL18RAP, KIF11, ZNF300, EIF3CL, CSK, IL6ST, PPP1R14B, APEH, GPR35, CD226, PPP5C, TNFRSF14, CD6, STAMBPL1, TFR2, ZNF831, FCGR2B, CARD9, SH2B3, IFNGR2, TNFRSF25, TAGAP, ZC2HC1A, ZPBP2, ACTN1, PDHB, GAPDH, CD40, AP1M2, GPX3, CCDC88B, CALM3, IFNLR1, POGLUT1, IKZF3, PRKCB, SUOX, GSDMA, ABCB9, RPS26, MANBA, SULT1A1, SLC15A2, EDN3, TRPM4, TMBIM1, IL2RA, FKRP, SYNGR1, LNPEP, SAXO6, BSN, CD28, LIME1, FLNB, DNMT3B, NUP88, MYRF, FAM167A, RAD51B, INPP5E, DOK6, SGSH, IL18R1, CD37, PHETA1, PTGIR, CPEB4, UBASH3A, ITGB3, ORMDL3, RNASET2, CLN3, ULK3, PHF19, FADS2, CCDC116, UBA7, PTPMT1, AGBL2, GNA12, GSDMB, EXOC2, RASIP1, RABEP1, ZFP36L1, PHTF1, RPS6KB1, PARK7, MACIR, LSP1, IFI30, NDFIP1, ZNF646, STX4, CEP43, TAS1R3, TRAF1, B3GNT2, HCLS1, TNFSF8, SIK2, HOXA9, ERAP1, ANKRD55, TNNI2, MMEL1, AHI1, IRGM, SGF29, GIGYF1, FADS1, MTCH2, NFKB1, HOXA2, SKAP2, PRXL2B, MORF4L1, PLEKHG5, LTBR, ARHGAP45, PPM1F, EFCAB13, MRPL23, IL33R, INAVA, POU2AF3, EAF2, PUS10, POLR2E, IL15RA, IQCB1, IRF4, CDK2AP1, CCR3, PLEK, SNAI1, FAM76B, BLK, NPIPB6, GNG8, ZGPAT, GPR25, RTKN2, NSG2, STARD3, TNFSF14, SULT1A2, ERAP2, ZFP90, RNF146, POLI, IRF5, FBXO40, GPBAR1, ETV7, HHEX, AFF3

Column: NIHMS848700-supplement-Table_5.xlsx-Sheet1-Unnamed_10
Genes (173): STMN3, POGLUT1, KIF11, TNFSF8, CEP43, EDN3, PHF19, SGSH, CD6, MORF4L1, IRF4, GNG8, ETV7, LTBR, FAM76B, CDH3, GNA12, NPIPB7, HOXA2, CCR3, PRXL2B, PRKD2, PUS10, PHETA1, ZNF646, POU2AF3, CD40, RPS6KB1, EFCAB13, HOXA9, GSDMA, POLR2E, RAD51B, CPEB4, FADS1, TMBIM1, PPP5C, BSN, PLEK, ZGPAT, CD37, TNNI2, STAMBPL1, STARD3, GAPDH, ZFP90, TAGAP, DNMT3B, GPX3, APEH, SH2B3, MRPL23, SULT1A1, SUOX, INPP5B, PTPMT1, NUP88, SKAP2, STX4, RABEP1, ACTN1, ITGB3, IFI30, CCDC122, BLK, GPBAR1, LNPEP, RASIP1, PPP1R14B, GIGYF1, NFKB1, IRGM, TNFSF14, B3GNT2, ERAP2, SULT1A2, DOK6, MTCH2, CDC37, FBXO40, INPP5E, PPM1F, MYRF, NSG2, ELMO1, TNFRSF25, NPEPPS, FLNB, PARK7, PHTF1, IFNGR2, IRF5, AGBL2, CCDC88B, SNAI1, HOXA1, IFNLR1, IL2RA, CD28, AFF3, HCLS1, ANKRD55, LIME1, RPS26, IL15RA, TFR2, ZNF300, SAXO6, IL27, RNASET2, GSDMB, GPR35, LSP1, ZFP36L1, ABCB9, CARD9, TRPM4, PTGIR, CALM3, ZPBP2, IKZF3, ORMDL3, PRR33, SIK2, AP1M2, FAM167A, EXOC2, TTC34, SMIM3, UBA7, PRKCB, ARHGAP45, HHEX, PLEKHG5, POLI, FADS2, PDHB, FCGR2B, ZC2HC1A, FKRP, IL33R, IQCB1, RNF146, TNFRSF14, UBASH3A, KSR1, SYNGR1, IL6ST, GPR25, ZNF831, CLN3, MMEL1, IL18RAP, ULK3, CSK, CDK2AP1, TRAF1, SGF29, TAS1R3, RTKN2, MANBA, EIF3CL, SLC15A2, MACIR, UBE2L3, ERAP1, AHI1, NDFIP1, CD226, IL18R1, EAF2, CCDC116, INAVA
